Paper: PMC7893822
Source: Rummagene, which extracts columns of genes from supplementary tables. Genes are given as human symbols even where the study used another organism, and not in the table's order.

Column: LSA-2020-00832_TableS3.xlsx-CDCP1-CG-EGFP-Table_S3
Genes (137): YY1 SPDEF ETV4 ETS2 JUND ACTN4 SMARCD1 EED SMAD4 IRF3 STAT1 SMAD2 TFAP4 CRX ONECUT2 BACH2 MRTFA EP300 INSM1 RSF1 CREBBP IRF1 KMT2C HNF4G MZF1 BACH1 CYLD TSC22D3 NFKB1 HMGB1 ZNF350 HDAC4 NEUROG1 TBX5 SMAD3 KEAP1 RELA ZFP36 ZNF148 ID2 TCF4 PYCARD MTF1 LHX4 SIM1 ID1 FOSL2 HOXB5 FOS CEBPE KDM5A TGFB1I1 NEUROD1 ZNF366 NCOR1 TAF3 RCAN1 CBFA2T3 ATF2 TSC22D1 SPI1 BCL3 MAZ SIRT1 NFATC1 ELK1 SREBF1 ETS1 HOXB7 JUN KLF6 TBP TCF7L2 NFKB2 CCNT1 NRF1 LHX5 PPRC1 GATA3 E2F1 KMT2B IRF6 HIF1A EGR1 ELF3 NFE2L2 HIF3A CITED2 SAP18 KLF4 RELB ECSIT SRF KLF13 MSC MEF2C CTNNB1 ZBTB16 RNF2 NOTCH1 TAF4B MRTFB FOSL1 STAT3 WT1 SNAI1 BMAL2 NFATC3 HNF1A NFATC2 CEBPA PHB1 CTCF XBP1 MAF ID3 CEBPD SP1 HNF4A SMARCA4 PIAS3 SP3 CEBPB CREB1 GLI2 JUNB VDR ARNT2 FOXP3 CDX1 C1QBP KLF2 HOXC9 BCL11B FOSB STAT6 SMAD7

Column: LSA-2020-00832_TableS5.xlsx-Sheet1-Table_S5
Genes (9): MMP14 MMP2 GAPDH MYC MMP3 MMP1 CCND1 MMP13 MMP9

Column: LSA-2020-00832_TableS2.xlsx-CDCP1-EGFP-Table_S2
Genes (276): NRF1 HDAC4 ATN1 IRF1 CALR MRTFB WT1 GLI1 NAT8 NFKB2 KAT2B GLIS2 GPS2 MYOCD RSF1 NMI NFATC2 ATF2 HDAC6 FOS NUPR1 HNF4G KLF5 ONECUT2 SRF MEOX2 SPEN TCF20 ZFP36 ZBTB16 NFKBIA TEAD1 IRF6 JUND TSC22D1 IRF5 BMAL1 TSC22D3 FOXC2 NFKB1 TWIST1 CTCF ALX4 NKX2-1 ETV1 BCL3 CEBPA CUX2 AATF CREB1 HDAC1 SMAD7 HNF1A TCF7L2 FOSB ASCL2 ELF3 IRF7 CARM1 WTIP NRL STAT2 HDAC2 SNW1 CYLD PRRX1 DACH1 EED RELB SIRT1 MYOD1 USF1 ZNF148 MTF1 SOX1 KLF2 CARF HTT PAX7 RNF2 TBP SP100 SPDEF CITED4 ERG LHX5 STAT3 EZH2 OSTF1 NCOA2 ZMIZ2 SMARCA4 EGR1 NFE2L2 SNAI1 MRTFA CEBPD ATF4 CTNNB1 MEF2A HOXC9 SIRT2 MED14 CBL ZNF197 E2F1 REL MAF CREBBP NCOR2 GLI2 TP73 HIC1 SMARCD1 JUN CITED2 EGR2 SUFU RUNX1 MZF1 DLX5 MYBBP1A IRF9 KLF13 SP1 MSC CNOT7 HOXB5 MAZ IFI16 HLX TGFB1I1 FANK1 CBFA2T3 SIM2 HNF4A SREBF2 NEUROD1 ACTN4 HOXB9 KEAP1 PPARGC1A CREB3 PYCARD DEK CDX2 LHX4 STAT6 NFATC1 HNF1B GATA3 FOSL1 MYCL ARNT TAF4B YY1 RUNX3 NKX2-5 HOXA10 NFATC3 VDR JUNB CCNT1 FOXE1 ELK1 VHL CLOCK DLX3 XBP1 RBPJ TEAD4 HEYL PHB1 SIM1 MYB EP300 AIRE CRX STAT1 SOX3 HDAC3 ZIC3 WWTR1 FOXO3 POU5F1 ELF4 CREM PPRC1 FOXA2 NFIC HIF1A KMT2C ECSIT FOXL2 KMT2B PPARGC1B EHF TRIM24 MTPN CEBPB ETS1 INSM1 IRF4 ATF3 MYCN GABPB1 STAT5B HOXB13 ZNF384 PRDM1 SMAD3 ZNF350 ID3 MEF2D KMT2D SREBF1 MEF2C ETS2 FOXO1 SOX2 HMGA1 NOTCH1 RUNX2 BACH2 EBF1 TBX20 NAB2 GTF2B FOXJ2 STAT4 IRF3 TBX5 ATF1 SP3 RELA EPAS1 SPI1 SMARCB1 KLF4 HOXB7 BRCA1 SNAPC5 ARNT2 CDX1 HMGB1 TEAD3 NLRC5 NEUROG1 FOSL2 SP7 CEBPE FOXP3 TP53 IRF2 LITAF ETV4 POU2F1 GFI1 FOXF1 BACH1 NCOR1 GMNN TAF3 SNAI2 BCL10 NKX2-3 NFX1 HEY2 NFKBIB C1QBP IRF8 FOXO4 MLXIPL SMAD2 BMAL2 SMAD4
